Paper: PMC6546311
Source: Rummagene, which extracts columns of genes from supplementary tables. Genes are given as human symbols even where the study used another organism, and not in the table's order.

Column: kgmi-10-02-1506668.nxml--SP1
Caption: described,17 unless otherwise specified. Primers used for construction of bacterial plasmids are listed in **Table 2**  Primers used for construction of bacterial plasmids (5ʹ→ 3ʹ)SP2SP3SP4SP5SP6SP7SP8SP9SP10
Genes (8): SP2 SP3 SP4 SP5 SP6 SP7 SP8 SP9
